Source: Rummagene, which extracts columns of genes from supplementary tables. Genes are given as human symbols even where the study used another organism, and not in the table's order.

Genes (31): AADAT, ABO, ADORA2B, B4GALT6, BNC2, CADM1, FOXA2, IGF2BP2, ITPK1, LRRC37A2, NCOR1, NEK6, NKX2-3, NR3C2, PDE10A, PDE8B, PRDM11, PSMB7, QSOX2, SLC17A4, SLC25A37, SYT13, TPO, TTC19, VAV3, WDR41, WNT3, WWTR1, YIPF1, ZBED3, ZSWIM7
Column: 41467_2018_6356_MOESM7_ESM.xlsx-Table_S4-Unnamed_3
Caption: overlap between eQTLs and GWAS hits could be attributable to the same underlying causative variant2**4**  Supplementary Data 4

Genes (62): AADAT, ABO, ADORA2B, B4GALT6, BNC2, BPTF, C1QTNF4, CADM1, CAPZB, CCNT2, CELF1, CENPV, COMMD2, CXCL8, FAM180B, FOXA2, GALK2, GBP1, GBP2, IGF2BP2, ITPK1, KANSL1, LRRC37A2, LST1, MTCH2, MYBPC3, NBL1, NCOR1, NEK6, NKX2-3, NR3C2, NSF, NSL1, NUP160, PDE10A, PDE8B, PPP1R15A, PRDM11, PSMB7, QSOX2, RAB3GAP1, SLC17A4, SLC25A37, SLC39A13, SPATA13, SULF1, SYN2, SYT13, TAGAP, TM4SF4, TMEM163, TPO, TTC19, UBE2L6, UPP1, VAV3, WDR41, WNT3, WWTR1, YIPF1, ZBED3, ZSWIM7
Column: 41467_2018_6356_MOESM6_ESM.xlsx-Table_S3-Unnamed_18
Caption: we evaluated the presence of eQTLs in at least one tissue or cell type: **3**  Supplementary Data 3

Genes (25): AADAT, ABO, ACMSD, AGBL2, ATXN2, CADM1, CAPZB, DIO1, FGF7, IGF2BP2, ITPK1, NCOR1, NEK6, NSF, PDE10A, PDE8B, PRDM11, PSORS1C1, QSOX2, SLC17A4, SPATA13, TM4SF4, TPO, TTR, VAV3
Column: 41467_2018_6356_MOESM6_ESM.xlsx-Table_S3-Unnamed_20
Caption: we evaluated the presence of eQTLs in at least one tissue or cell type: **3**  Supplementary Data 3

Paper: PMC6203810
